Gene lists read by software from the paper's tables and supplementary files (Rummagene). Names were converted to human gene symbols, whatever the organism studied; row order is not kept.

Genes (1640): MT-ATP6, PLA1A, PC, COL5A2, NTNG1, DHRS7B, MPV17, GLB1L, DSC1, GLA, MDK, IL7, APCDD1, EFTUD2, ACTR3, LIPC, HMGB2, ST3GAL1, MAMDC2, SSC4D, LGI1, BCLAF1, TNFSF12, DSG1, DERL1, POF1B, BCAP29, SRSF3, B4GALT7, DHX9, ARL8B, F9, SLC25A4, MYH10, CSN1S1, TFPI2, RPS13, APCS, FCGRT, LARGE2, RWDD2B, OGDH, APOA2, PERP, HADHB, CYTL1, TAGLN2, RETREG3, CYC1, RPL10, LOXL2, HS3ST1, WNT11, GSTM3, IDUA, SRPRA, RNPS1, GREM2, ERGIC1, WIF1, RDH11, IARS2, MSN, APP, SIPA1L1, ST8SIA3, CHPF, MFNG, GRIA4, LIPI, PFKL, QPCTL, TNC, ASS1, MLH3, KRT2, ATP1B1, RPL15, FAM20A, MRPL15, VARS1, CSRP1, ANGPTL4, WNT16, YBX1, TOMM70, REEP5, MRPS21, ZNF730, PCMT1, MMP2, SHMT2, QSOX1, GHITM, SPCS3, KRT72, SELENBP1, TST, EIF4B, SLTM, LAMB2, CYB5D2, CHI3L1, CNIH4, PLD3, C1QTNF5, SEC61B, RPL9, APMAP, CSNK1A1, MPC2, RPL3, GLB1, PRG4, CRB2, ALDH3A2, RFNG, HNRNPR, SDHB, ANG, EFEMP2, GLG1, GOT2, RPL8, RPS27A, SERPINB1, SUCLA2, EPDR1, DCAKD, PLP2, ADAMTSL4, SLC25A10, APOM, CRYBB2, LIPH, TNFSF10, NDUFA13, CXCL12, MMP19, GLT8D2, NDUFA9, S100A4, ERMP1, NCEH1, TUFM, SLC25A6, LY96, ADAMTSL5, CRYBA1, PSMA7, PRCP, MFRP, MACROH2A2, MYH9, DSTN, TNFRSF8, RPS18, CPNE1, METRN, PLA2G2A, APRT, RPS3, ATL3, COL4A4, TIMP1, CHMP2A, DNAJC16, UXS1, FGF2, EHD4, FTH1, ETFA, STEAP3, LYNX1, LPL, CRISPLD2, DCXR, NDUFB3, ARG1, CRTAC1, UGGT2, MAOB, NAXE, RAB14, UQCRC2, DIPK2A, KRT6C, RBM39, C9, CFI, WNT2B, RPL14, ACAT1, SERPINB3, DNAJB11, NIPSNAP1, RNASE7, ARHGEF3, IVD, TECR, SURF4, PPIB, RTBDN, HS6ST2, PLTP, ADAMTS18, NOP56, ADAMTS1, MRPL22, KRT33B, ACADS, TRIM28, SLC25A11, MRPL9, GPX3, THRAP3, GNAI2, LMNB2, NTN3, COL6A3, CHST15, FAM162A, ACAD9, DARS1, SEMA6C, SELENOF, STAT6, OAS3, PPM1L, GXYLT2, WNT7B, ACTN1, CTSA, HSP90B1, CALD1, MT-CO2, SCARB1, RAB10, RPS15, ABCB6, PXDN, VTI1B, PLCD3, DKC1, CLUL1, MAP1A, LGALS7, PLA2G3, SORBS2, TGM2, DNAJC11, BMPER, PDF, LRPPRC, CHRDL1, S100A16, S100A7, ADAMTS16, CXCL14, ATP1B3, ESD, RPL12, MRPL16, MGP, TMPO, FAAH, KRT15, HGF, RPL34, SERPINB6, MAN1C1, GAA, PTPRN, CRYGS, ENPP2, SRSF6, RPL38, LGI2, MEST, PHB1, VAT1, TRA2B, ADAMTS5, KIF5B, SEC22B, PRDX5, DSC3, LOXL1, RLBP1, DRC10, SNRPD3, THSD4, PSMB3, INHBE, RAB12, FCAMR, ATP5PO, ARF4, COTL1, FRZB, MRPL41, SYT11, FSCN1, FLG, CLSTN2, KIAA1217, SACM1L, AIFM1, CPSF6, C8B, TSPO, REEP6, CFD, CEMIP, BDH2, RDH14, TRAP1, RELN, PTX4, B3GNT4, FGF22, RAB5C, IL17D, ABI3BP, RAB18, HSPE1, DAND5, ALDH9A1, RPL23A, RAB6A, KRT1, SPON1, CA11, NONO, ACO2, SERPINA4, RPL31, CPT1A, ME1, OLFM3, PXDNL, CD9, MTCH2, OXCT1, HYAL3, CRYBB1, TPM1, COL11A1, EPRS1, VDAC2, ERP44, SERPINA1, CLU, NAGLU, VKORC1L1, CFH, MYH11, GFM1, IMMT, P4HB, SRSF7, HSPA9, G6PC3, SLC16A3, GAL3ST1, NME3, CXCL16, SF3A2, CHST11, PRSS23, DPP7, STS, ITIH5, KPRP, EMC6, H3-7, SFRP2, OLFML3, MRPL34, ATP6V1A, MTCH1, IGFBP3, FECH, RAB2A, MAPK1, ANXA6, COL4A5, ATP5PB, CELSR1, PRPF8, WNT7A, PDGFB, CLPB, HSPG2, PRKDC, SLIT2, GALNS, PODNL1, SEMA3B, OBSL1, CCN5, CERS2, ZNF593OS, GHDC, MRPL1, TMEM245, SSB, RIPOR2, TGM1, EEF2, AK3, CTC1, MRPL14, PDIA6, AIFM3, BMP7, PCBP1, OPA1, PA2G4, CAT, PMEL, ARSK, ESYT2, MRPL24, PHGDH, LAMP2, KRT17, GNA11, FAM169A, WNT4, MATR3, GLCE, LAMB4, SFPQ, RPS29, COL4A1, PCNT, ST8SIA5, LGI4, C1QC, VEGFB, LAMC1, MYO1B, SEMA3G, PDIA4, ACP1, SOSTDC1, EPHX1, RAC2, PPT1, CTNND1, TMX1, FSTL4, CFL1, DDX5, MRPL23, NRXN3, MRPL2, ACTR2, LMF2, PALS2, DDX46, CAV1, B3GALT1, PLGRKT, ATP2A2, TFRC, GDF11, CNMD, SPOCK3, RAB1A, GLDC, GSDMA, ATP5F1A, MAL2, TIMM44, ADAMTSL3, COL4A6, NEBL, CASP14, PRKCB, PYGB, GSTP1, AGK, TAGLN, GAL3ST4, B4GALNT4, KRAS, EWSR1, ALOX12B, THY1, GSTM2, BGN, COL4A3, GATM, KHDRBS1, KRT18, FGFBP3, ALDH1A1, MOGS, GGCT, DCT, RPL11, HSD11B1L, TMED2, CNTNAP1, CRIP1, MARCO, ST8SIA1, UTRN, CEPT1, EIF3A, SERPINE3, STC2, RPL18, AP1G1, KLKB1, NCCRP1, FGB, RPL35, KRT9, GPX8, PSMB5, CFAP20, DHX15, VTN, FBF1, DEK, HMGN4, POR, NDUFS2, ERV3-1, CYBRD1, FBLN1, POFUT4, CHPF2, ST6GALNAC5, CRYM, S100A9, OSTC, KRT10, SNRNP200, MFGE8, LMO1, CHST6, B3GAT1, CCDC24, DDRGK1, TGFBI, PAMR1, ANXA2, CLEC18B, SLC15A2, TBL2, STOM, PRPF6, ACAA1, FAU, CTSV, RPS3A, PRSS35, PRDX2, LRRN2, NUTF2, MTDH, PGRMC2, PBXIP1, MRPS34, CNTNAP3, RBM8A, ABCD3, SRP14, SRSF2, EPS8L2, C1QB, SSR3, GPC4, CTSB, LRRC4B, HACL2, SLC25A29, ACP3, FDXR, SERPINA3, TFAM, TOR1A, ECHS1, NDUFB5, CCN2, CHRD, C4B, UQCRC1, CALML5, SNRPD1, CHADL, C16orf89, SLPI, PCSK2, PKP1, CANX, LTF, SLC25A1, DDX17, CPB2, PRADC1, ST6GALNAC4, ADAMTS17, RPS25, MRPL58, HHIPL1, GLUD1, RPLP2, ADGRA3, KRT5, COMT, SLC25A3, YWHAZ, HSDL1, CAPN1, DPAGT1, MT-ND2, ATP2B4, NOP58, LMAN1, LMNB1, IDO1, ILF3, GSN, NUCKS1, ARMCX2, DLD, PCOLCE, RBP3, SQOR, P4HA1, SDHA, RPL30, ARMCX1, PCSK6, ARPC2, SPRR3, APOOL, RSPO4, WNT5B, COL26A1, TIMP3, LEFTY2, ZNF326, ITGAV, CDC42, ALB, AQP1, NID2, PPIC, MIF, WLS, NDUFB6, LANCL1, RER1, CAPZA2, EDIL3, ANXA5, CHMP6, SPTBN1, HNRNPAB, ATP2B1, ACP5, ANXA7, IDH3A, U2AF1, LOXL3, FUS, GPI, SRPRB, YARS1, EHHADH, B3GNT9, ERLIN1, NEU1, AGRN, SLC2A3, MYO5B, SEMA3A, HSD17B10, FBL, MRPS7, RBM25, RPS17, LETM1, SLC1A4, TUBB, RHOG, GDF15, MUCL1, PLP1, CAPN2, RPL23, PAPLN, LEMD2, SEC11A, C8G, COXFA4L2, GSTA4, PODN, SEMA3C, CHST7, RMDN3, SAP18, CYCS, QDPR, LGI3, CDH1, TMEM167A, COL8A1, C3, CBR1, MEGF6, ITGA3, HPX, ERP29, ALDH6A1, ALOXE3, PRXL2A, HNRNPU, PPP6R1, GNB1, BMP1, TINAGL1, EXTL2, TRA2A, B3GALT5, PRDX1, BMP3, SCARB2, HNRNPDL, PKP4, TOR1AIP1, MGST3, RALY, PON1, PIGR, RPL19, SCGB2A2, MANBA, HSD17B4, APOO, CHST10, VDAC3, LMAN2L, COL12A1, TAF15, SMPD1, LONP1, RPL28, SNED1, KRT16, MFN2, HSPB1, PTCD3, ACP2, LRIT1, LIPA, RPL18A, CAPZB, RPL6, SELENOP, NSF, RTN3, GGH, PRPF31, GDF10, S100A14, ELMOD2, SYT9, PRSS3, FH, TNFRSF6B, RAB24, INF2, NDUFA7, IGFBP7, CLN5, NDUFS1, ILF2, OAF, MACROH2A1, POMGNT2, SORT1, ANXA1, RPL35A, ALG9, HNRNPH3, SYPL1, ATAD3A, NOTCH3, SUCO, SUCLG1, NDUFA10, NUMA1, CRYAA, CRYGC, PRSS12, RBP1, TRMT10C, LECT2, SLC25A24, HRNR, SCUBE1, MRPS9, B3GLCT, KRT4, COL5A1, POFUT2, H2AX, PACSIN3, SIAE, ALMS1, ATP5MG, FUNDC2, EIF3D, SLC12A2, LORICRIN, RPL17, BCL2L13, HNRNPUL2, TMCC1, FKRP, ATP5F1B, CCDC3, PTGDS, CFHR1, FGA, GALNT18, RPL7, DCD, HACD2, RPS8, CPNE3, HBD, DPYSL2, COX20, PDIA5, HBA1, TGFB2, PRELP, FAF2, CD55, H1-0, COL5A3, GAS6, ACADVL, LNPK, XRCC6, RAP1A, EBI3, HSPD1, TPI1, NID1, RARRES2, CEP85L, CHST4, COL2A1, FGFBP2, DDX23, RRBP1, HSD17B8, SORBS3, COL8A2, KRT85, NAAA, CHST14, AUH, GASK1B, TKT, ITGB4, ARL6IP1, NCOA5, RTN4, DECR1, CTNNA1, ECM1, EPB41L2, HSD17B2, FAT1, DPM1, OXA1L, NTN1, PSMA4, ALDH7A1, CST3, CD47, MVP, CLPTM1, MRPL32, COL11A2, RPL24, EPPK1, FBLN7, CPZ, ARL6IP5, LGALS3BP, DIPK1C, CSRP2, NDUFS4, EHD1, PRPSAP2, CRYBA4, TIMM21, ATP1A1, RPL5, SULF1, CHSY1, LRRC17, WNT10A, PLBD2, CA14, MT-ND4, CCL26, TF, CTSK, CLSTN1, PGM5, LAMB1, CNP, CCN1, MPP3, FUT8, IQGAP1, PLOD2, COPA, MYOF, PDHA1, VIM, HADHA, RPS10, PPIA, ST3GAL6, BFSP1, LPCAT2, RPL27A, RPN1, DAG1, ST6GALNAC6, CSTA, OLFML2A, ASPM, CAP1, MT-ND1, PCSK9, FREM1, PROK2, SNAPC1, RPL10A, SCCPDH, ANXA4, ASAH1, LRRTM2, GALNT10, VKORC1, SAA4, NEDD4L, RPS16, TM9SF3, TNPO1, SERPINE2, AP2A2, RPN2, MFF, CNN3, CELSR2, UQCR10, PDGFC, CCT7, CHST1, SBSPON, KRTAP16-1, CCDC80, CAPG, FZD7, RPL37A, MYH14, PSMA6, CRTAP, SEC62, HS6ST1, CPT2, GAR1, MGARP, PFKM, DHRS7, RALB, B4GAT1, SERPINA5, MYLK4, PRH1, HP1BP3, MRPL19, NDUFA12, CD63, MAP1S, ITM2C, DIABLO, HAPLN3, AKR1B1, AFG3L2, NIPSNAP3A, EIF3B, PFKP, RPL32, CCT3, EMILIN3, VWA1, CHCHD3, MYH7, LOXL4, PFN1, IGFBP5, KRT77, G6PD, ARSI, LDHA, HACD3, DLAT, PKM, FBLN5, PSMB6, SMC1A, COL18A1, PSPN, EEF1G, SEMA3F, GLUL, RPS19, FCHO2, MRPL45, KRT78, CSTB, IDH2, RPS24, ARL1, RBMX, MRPL17, GOLGA3, SF3A1, IDH3B, TMX4, POFUT1, CALR, CCL19, TNFRSF11B, LYRM4, KARS1, DHCR7, SCUBE3, MRC2, KTN1, GALC, FLG2, ATP5PD, BDH1, COL24A1, BLMH, SCGB1D2, LAG3, GOT1, RAN, IGFALS, PGLYRP2, TPM2, MFAP4, ACTN4, ARVCF, PDGFRL, PDHB, AMBP, CPQ, LAMTOR4, HRG, MAN2A2, TTR, TOR1B, OLFML1, HNRNPD, RPS27, PSMB1, WNT5A, WFS1, CAPZA1, SLC5A3, C1QTNF4, IL34, MAPK3, TOR4A, LAMP1, RAB11B, CYP1B1, ZG16B, TPM3, B4GALT2, ALG5, NDUFB10, TM9SF2, S100A8, PCBP2, PLXDC2, RPS9, NCAN, SLITRK2, ASPH, S100A11, NARS1, MT-CYB, A2ML1, PTBP1, FN1, CRYAB, SRSF1, SSBP1, SNTB2, ALYREF, HHIPL2, SFRP1, SERPINH1, SFXN3, HNRNPA0, LRRC59, ECI2, AP2A1, TGM3, ITM2B, UFL1, ALDH2, KRT13, NDUFS7, MRPS18A, RALA, NDUFB7, NDUFV3, COL4A2, SNRPA1, GAPDH, RPS14, AHCY, SSRP1, RPL36, LTBP1, FLNB, H1-10, CP, ACIN1, NDUFS5, CTTN, PREB, C17orf58, ROBO1, B3GNT8, MDH2, RNF17, PPM1N, HAPLN4, ABHD14B, ISYNA1, KPNB1, RS1, SEPTIN7, PPP1CB, LTBP3, ATP5F1C, SRD5A2, TXN, CROCC, RBM3, SNRPA, FOXE3, RAB21, AMIGO2, MRPL27, MYL9, HBB, LCN1, RAB7A, TBP, SDHC, FLNA, TOR3A, CBR4, SPARCL1, LRFN1, PSMA3, CRYBA2, HSPA2, CNN1, DRG2, TMEM230, ARSJ, CKB, EGLN3, ST3GAL5, HEXB, PSMC1, GSTK1, PCOLCE2, PRKCSH, S100A6, ERG28, BSG, ADAMTS10, TIMP2, GADD45GIP1, LMAN2, RPL36AL, TMEM43, SF3B2, MRPL11, MAGT1, RARRES1, LGALS1, CISD2, PLEC, EFEMP1, CYB5R3, B3GALT6, NCBP2AS2, POGLUT1, ATP5IF1, HP, HAL, TOR2A, PXYLP1, KERA, NME2, PCYOX1, MT-CO1, SRPX2, MDH1, ATP5MF, PPL, COL1A2, TPP1, HNRNPUL1, WSCD2, NOG, ENPP6, RPS6, THEM6, RAB35, RAP1B, UGGT1, PGD, LDHB, GALNT2, CRISPLD1, SF3B1, SLC25A12, LPCAT1, MXRA8, GJA1, ALDH18A1, INHBA, HS3ST6, VIT, ARPC1B, ALDOA, ZMPSTE24, LIPG, PGAM1, SMC3, PSME1, CDS2, HNRNPH2, HDLBP, NDP, ADAMTS4, TM7SF2, ECH1, KRT34, CCL20, TP53I13, F5, KRT19, SRRT, B3GALNT1, KIAA0319L, SCN2A, TMEM33, B4GALT4, UQCRFS1, HNRNPM, DSP, MRPS5, CCAR1, ABHD14A, MXRA7, FUCA2, COX6C, KDSR, RBMXL1, PLG, SAG, FBN1, PSMA5, NIPSNAP2, CRYGD, EIF4A3, ESYT1, CTSH, CPXM2, PKDCC, NDUFV1, NPM1, S100A10, APOA1, SLC22A4, SERBP1, DLST, SERPINF2, HADH, B3GNT7, PRAF2, RPS20, FLOT1, CLCA2, HNRNPL, EMILIN1, NCAM1, TMT1A, DNAJC3, ACSL3, CYP27A1, SPCS1, TLN1, SOD3, KRTAP12-1, LPP, TMEM109, COL25A1, ENO1, RPS7, MYLK, PDGFD, LGALS3, SFN, ACAA2, SERPINF1, SAFB, SCPEP1, HNRNPC, EGFR, NACA, CLEC18A, U2SURP, COL6A1, ARF6, LRP1, KPLCE, CTSD, MMRN2, NXPH4, FKBP8, RPS2, CKAP4, GPNMB, APOE, HAPLN2, LTA4H, DNAJC10, ACADL, KRT31, RPL13A, MRPL47, DYNC1H1, B3GNT3, HSD17B11, GNS, NDUFA11, MYO1C, F2, GNA13, EVPL, FJX1, NNT, FLT1, CTNNB1, B4GALT5, DNAJA2, NDUFB4, APCDD1L, NUCLEOLIN, HNRNPA3, RPS28, DIPK1B, MGST2, PCSK5, TMED4, CTSZ, PON2, GSTO1, CDSN, SCUBE2, GANAB, EPB41L3, ETF1, BCAM, LYPLA1, HPSE2, C4A, SFRP5, SMARCD2, LAMA5, SEMA3E, MAN1A2, CHST9, KRT79, PRSS56, TMEM14C, CPAMD8, AKAP9, MESD, B3GALT4, DUT, BCAP31, HK1, CIRBP, NPTN, ITGB1, RPL7A, METTL9, MRPS33, CLTC, MBOAT7, HTRA3, TCN2, A4GALT, CAMP, AOC3, SRRM2, MGAT1, CLIC1, KRT6B, LMNA, KIF20B, PIP, ADAM10, CTSC, HNRNPH1, ARSG, UGT3A2, NQO1, FABP5, EHBP1, NAGK, QPCT, EIF4A1, NAGA, CS, VWA2, S1PR3, HNRNPA2B1, ACADM, METRNL, PDCD6IP, SUPT16H, GAL3ST3, PRPF19, SERPINA12, RPL22, EGFL7, SLIRP, CCT4, STT3B, MLEC, LYZ, PTPMT1, EPHA1, ASPN, ST3GAL2, COX4I1, KRT14, KRT6A, CYFIP1, SPCS2, HYOU1, SLC2A1, TJP1, LAMA4, ALAD, CMAS, EXTL1, EMC2, TSPAN15, CADM3, NRM, MMP24, SLC25A13, DES, PPP2R1A, MYL6, CISD1, PEBP1, NMB, CCDC47, ELAVL1, PSMA1, ADH5, ERLIN2, APOD, MXRA5, FGG, ITGA6, SSX2IP, RNASE4, HM13, CPA4, GPC6, ST3GAL4, EMD, SNRPD2, ITGB6, MAN1A1, MYL3, CRLF1, DKK2, LTBP4, CLINT1, MFAP2, DIPK1A, COMTD1, SEC61A1, PSMD3, GPX4, RPL13, AZGP1, MTX1, LRFN2, FTL, FRAS1, MECP2, SLC44A2, GBA1, HTRA1, DDB1, ACSS3, CYB5R1, RPS4X, MTARC2, MFAP5, AQP5, TMX3, TUBA4A, GART, LNPEP, TSKU, ACSL1, KRT23, WNT6, SLC37A4, CPVL, TOP2B, MRPS14, RPL27, CAVIN1, TAGLN3, LTBP2, CPA6, INHBC, VDAC1, CLEC19A, CAND1, WSCD1, PRDX4, PDIA3, KMO, APOC4, ACOT9, HEXA, DPY19L1, TUBB4B, ERAP1, CTSF, PLOD1, VPS18, P3H2, ATAD1, PDCD4, VEGFA, CARHSP1, AHNAK, AGPAT1, TRIL, TMEM205, RPL21, EBP, OR2B11, MRPL3, PNPLA6, KRT80, RACK1, PGK1, RPL29, CHST12, NYX, CEP170B, PGRMC1, DNAJA3, PIGT, ANXA11, RHOT1, RBM14, JUP, HSD17B12, C1QA, RPS23, RPL4, H1-5, CGNL1, SBSN, SERPINB12, MMP28, LFNG, SFXN1, SAMM50, PPT2, UQCRQ, ARL8A, OPTC, LRRC24, CHID1, CXCL13, VCL, YWHAG, COLGALT2, MYH6, GIMAP8, LARS1, FLNC, CD151, ANXA3, MRPL4, SERPINC1, CHDH
Column: CM-82-98-s001.xlsx-Phaco_cassette_ARC-DC_t-test-Genes; CM-82-98-s001.xlsx-Phaco_cassette_ARC-PVC_t-test-Genes

Genes (1889): KRT1, CPVL, SLC22A4, EGFL6, NNT, TAGLN, DCT, WNT5B, SLC16A1, KRT17, NACA, CFL1, TM9SF2, ERLIN1, FDXR, NEBL, MIF, SLC16A3, LGALS3BP, G6PD, WSCD2, LMF2, ATP5MJ, RRBP1, HMCN1, PMEL, CPSF7, COMTD1, MRPL1, LIPC, ITSN2, MRPL15, FUS, ANXA7, ALB, CLN5, CHPF2, ITGB1, ACO2, APOE, SDHB, NSDHL, KDSR, DNAJB11, THRAP3, FREM1, CKAP4, FKRP, PRG4, BCKDHA, CRYBB3, COL11A1, TFPI, SLC25A29, EPRS1, TNFRSF11B, SFXN1, C3, NCAN, AOC3, RPS23, PRSS23, HAPLN3, P3H2, MRPL22, AKAP8L, RPS27L, SLC25A40, PPIA, DNAJA3, SLITRK2, DDB1, SOD3, LETM1, YWHAQ, MFN2, CRYBA4, TOLLIP, MLEC, SNED1, TUFM, CXCL12, RPL35, DHRS7B, EPB41L1, RAB12, RACK1, NOG, FRZB, HDGFL3, NCOA5, RYR2, SF3B1, AZGP1, MRPL4, TCN2, ACP3, IL11RA, RAB2A, NDUFA12, TOR1A, NAGA, ACAA1, LGALS1, PDCD4, SLC30A1, B3GALT1, SFN, RPS27A, MRPL14, TOR1B, GRIA4, CTSB, LSS, WSCD1, ANG, PSMB5, TPM3, PTBP1, CST6, DPYSL2, XRN2, MRPS7, CD63, SFPQ, LNPK, ZFR, CHDH, EMC1, CTBS, MRPL27, CGNL1, ALYREF, SF3B3, PRKDC, EFEMP2, SNW1, SLPI, SLC5A3, CCT8, VEGFA, KRT10, B3GALT4, SRD5A2, APOD, PXDN, ALG11, ECH1, RAB1B, SPARCL1, KTN1, PSMA5, ECI2, SUV39H2, FGB, FUCA2, EIF3G, IARS2, OXA1L, YWHAG, MRPL58, WFDC12, UBXN4, COL6A3, AQP5, OSTC, REEP5, RPN2, NSF, ATP5MF, A4GALT, LPP, MYL3, CCL19, FOLR1, NLRX1, SERPINE3, KRT5, RPL31, GADD45GIP1, TUBB4B, CHRDL1, NUMA1, NDUFA9, CHD4, GSN, CRB2, CKM, NCBP2AS2, NIPSNAP3A, CA11, SET, LEMD2, SRSF6, MMRN2, NDUFB5, LGALS3, KRT77, EHD4, NARS1, CHSY1, CEP192, WNT2B, RPS12, FOXE3, CCL20, RPL13A, PRDX6, DPY19L1, GALNT10, ARF4, MFF, C4A, SRSF4, NRP2, CTNND1, PSMA6, RPL30, NME3, TMED2, STS, RPL28, MMP2, CEMIP, SAG, DHRS1, SLC25A12, TF, CA14, CRISPLD1, ST3GAL6, HSPA2, CCT7, MMP11, DNAJC3, MT-CYB, CLEC18B, CXCL14, KRT4, F5, KRT15, ZNF730, PEBP1, CLSTN2, TUBB2A, COL4A1, EIF3D, GAS6, EIF2S2, ALDH9A1, HNRNPH1, GAA, ALDH1A1, CHST4, TBP, KRTAP12-1, TARDBP, INHBC, DSC3, APOA1, AP1G1, SEMA4B, PRSS3, S100A9, CPA6, NPTN, EBI3, FLT1, FBN1, MRPS21, OLFML2A, PA2G4, OGDH, IL17D, HNRNPM, DHCR7, TMT1A, SORBS3, LIPA, BFSP1, PSMB1, PSMB6, CISD2, GOT2, OAT, KIF20B, TOR1AIP1, ATP1B1, RAC2, RPL17, TST, RALA, HBD, ENDOD1, NDUFV1, CMAS, COPA, CAND1, SDR9C7, LGI4, PPT2, PGD, CRYBA2, HSD11B1L, C1R, ADAMTS16, PRSS56, FJX1, APOC4, WNT6, CYP7A1, MYLK, MYH10, RECQL5, COL25A1, GLG1, HHIP, THY1, KMO, EFEMP1, OPTC, MRPL41, STAT3, LORICRIN, VAV1, CAPN1, PFN1, LRP1, SPOCK3, TMEM97, LRRC24, KRT9, PPIB, B4GALT1, SIAE, LPCAT1, ABCB7, RCC1, GSDMA, CEP89, TLN1, GALNS, POF1B, RHOT1, RPL18A, TOMM70, SCUBE3, GDPD3, FTH1, MYADM, RAN, CHMP2A, DKK2, KRAS, LOXL4, CPNE1, SLC44A2, CAPG, LIPH, MT-ND3, SNAPC1, STC2, NONO, MRPL34, TMEM43, NDUFS4, MRPL16, CHADL, ANXA3, LDHA, RALB, ATP2A3, NUTF2, PBXIP1, DCXR, GNS, FAF2, PKP4, SLC4A2, H1-0, LRPPRC, TINAGL1, DNAJC16, CHST1, QDPR, PKP1, CYB5R3, ATL3, STAU1, ZG16B, CFI, MBP, HMGB2, TIMM21, COL4A5, DHRSX, LMAN1, NAXE, ST6GALNAC5, GDF15, DHRS11, INF2, SAMM50, HSPE1, CLPB, LMAN2L, RPLP2, PKD1L1, KPLCE, PIP, NAAA, LYRM4, NT5E, NME2, SPTBN1, NDUFS2, MRPL45, TAPBP, VPS18, MESD, METRNL, HNRNPD, APCDD1L, ZNF326, LGI1, SLIRP, MFRP, DUT, RARRES1, LOXL1, HBA1, CPZ, CD55, RBM3, GAR1, SUN1, NCEH1, PTDSS2, SSR3, RPL13, NDUFA10, RPL21, RAB35, MGST2, MYH7, IQGAP1, CDH1, ST8SIA5, CYB5R1, HDLBP, LRRN2, PSIP1, HAL, NCCRP1, COMT, ANXA4, HNRNPH2, COL4A2, ATAD3A, SLC25A1, PRDX4, CDS2, RAB7A, LRRC4C, PSMC1, CDKN2A, HS6ST2, SFRP2, RTN1, EPPK1, PPP3CA, PON1, GSTA5, COXFA4, PODN, TIMP3, TPO, FLG2, MRPL23, CSN1S1, PLBD2, POR, SLC20A2, TMEM14C, RPL22, WNT7B, ERGIC1, HSD17B10, ACADL, PNPLA6, SF3B2, CRYM, SAP18, GGCT, IDH2, BMP7, PLPP1, FRAS1, HS3ST1, SSRP1, PODNL1, STXBP3, KLKB1, CHID1, SURF4, RAB21, COL5A2, MRPL47, ALDH6A1, EFTUD2, QSOX1, RPL37A, PDGFRL, BDH2, TJAP1, CTSD, LEFTY2, GALNT2, COX20, GPC6, SLC25A3, MFAP5, BCLAF1, ARL6IP1, CSTB, HDGF, PRSS35, IDE, ANXA11, DHX15, ACP2, MAPK3, DDX1, PIGR, TMEM109, GHITM, BDH1, RELN, RAP1A, CORO1C, CAPZA2, ADAMTSL5, HNRNPA3, RMDN3, RAB13, GOLGA3, MRPL19, ARL6IP5, ILF2, SPON1, TRIL, CRYAB, KHDRBS1, LPCAT2, CFHR1, RPS4X, PGM5, CTSV, AGRN, GSTO1, RPL10A, ABHD14B, ST8SIA1, ADAMTS1, RPS8, BFSP2, PRCP, ACSL1, ATP6V0A1, MFAP4, ST6GALNAC6, SERPINF2, HSPA9, RPS28, TKT, PSMB7, EMD, SAFB, METTL24, CBX5, HADHA, VCL, SLC25A10, HP, LTBP2, NUP205, CHTOP, LYNX1, DHRS13, DNAJC10, EEF2, HSD17B4, F2, PHB1, HBB, ADAMTSL4, SNRPD2, COX6C, COL11A2, HNRNPF, SMARCD2, KRT79, CCN1, ECM1, TIGD7, SNRPA1, HSP90B1, MVP, RAB33B, ITGAV, RPS2, EDIL3, SFXN3, TRA2A, PRPF40A, MMP24, CRISPLD2, NOTCH3, CCDC80, MYDGF, MAN2A2, HHIPL1, GSTP1, BUB3, KPNB1, SELENOP, PRPF31, WNT16, PLOD2, CKMT1A, PFKM, ENPP6, SLC2A1, MT-ND1, NAGLU, MAPK1, PKM, SUN2, DAP3, ENO1, AKAP9, CXCL16, PDGFC, OPA1, PTPRS, SNRNP40, MT-CO1, S1PR3, CADM3, LTBP1, ARHGEF12, MYO1B, MRPS34, DSG1, ACAA2, NDUFB4, CCDC3, MEST, CTNNA1, LGALS7, POGLUT1, RPS16, PRNP, H2AX, FUT8, TGM3, PPL, MARCO, QPCT, CANX, FN1, SRSF10, HAPLN1, PTGDS, RPL24, SEMA3D, CS, WNT10A, SEC61B, UQCR10, PDF, CPT2, HSPA8, ALOXE3, RBM14, STIP1, SRSF7, CFH, P4HB, CCT2, GART, HMGN4, PDIA6, VAT1, INPP5K, CLCA2, TPI1, SERPINE2, HSD17B12, TMED10, TMX3, KRT34, AHCY, INHBA, NAMPT, RPL23A, COL5A1, ALG2, TMEM245, KRT80, EHHADH, NOP58, FGF22, ARMCX2, ADH5, FABP5, RAB6A, UGGT2, AKR1B1, HS3ST6, ACP1, FARSA, ALDH3A2, PRELP, KRTAP16-1, LRRTM2, RPL14, MAMDC2, RSPO4, PFKL, ITIH1, CASP14, TNFSF10, SLC37A4, KRT6B, SERPINH1, EIF4A3, CLIC1, BCL2L13, GPX8, ACADS, COL8A1, KRT31, NDUFA11, TMCC1, PCSK2, LAMC1, MPV17, SCARB1, ATP5MG, STEAP3, SHMT2, MXRA7, SNRPD3, WNT4, TOP2B, ST3GAL1, NDUFS1, NCAM1, ARPC1B, RPS9, GNAZ, MYOF, PPM1N, RPL9, GSTZ1, PABPC4, CSTA, FCAMR, COL4A3, HNRNPA2B1, VAPA, CNMD, NPEPPS, ACAT1, CDIPT, DNAJC11, SERPINC1, KRT8, NID1, DPP7, ARF6, HGF, MGAT1, BRPF3, LCN1, TJP1, CALB2, APOM, MRPL17, SLC7A8, MANBA, HNRNPL, FLOT1, SACM1L, TRMT10C, ERMP1, SYNCRIP, LPL, TNFRSF6B, EPS8L2, CYFIP1, PGLYRP2, PLD3, ERP29, METRN, GANAB, NXPH4, MGARP, ATP2B4, TRIM28, GAPDH, ST6GALNAC4, MYO5B, FGFBP3, ST8SIA3, MXRA8, GNA11, MTHFD1, ERV3-1, PON3, TP53I13, PRSS12, CLU, CYB5R2, FBL, NDUFA13, MTX1, POMGNT2, RNF170, TGM2, PLBD1, PSMB3, ARSG, PSPN, ST3GAL4, ALAD, UQCRC1, CPNE3, FGG, KRT19, LDHB, FAAH, VTN, HACL2, ATP5PB, LAMA5, HEXB, CHST6, CNPY3, ERVMER34-1, UQCC5, CNDP2, SCPEP1, CHST14, COL4A6, COTL1, FLNC, EIF4A1, LAMP1, ADAMTS17, U2AF1, FUCA1, PRDX2, EMC2, CHD2, SEMA3E, EXTL1, COLQ, CTSH, EIF3B, LAMB3, MMP28, CSRP2, DPM1, ACTN4, KCNJ5, HSPB1, LMO1, SRPRA, PREB, RPS15, PSMA3, GNB1, TMEM230, ZC3H18, VDAC2, MXRA5, NDUFC2, CISD1, UQCRQ, TPP1, VDAC1, GM2A, TBL2, RPL35A, B3GNT7, LAMB1, S100A14, NMB, ALMS1, VWA2, PALS2, PLEC, MRPS5, RTBDN, OLFML3, TM9SF3, HSDL1, EPB41L4B, NTNG1, ESYT1, SNRNP200, AP2S1, ATP5PO, ADAMTS5, NDUFB7, MACROH2A2, CAMP, MPC2, ARSI, MAN1A1, FLG, ATP1B3, MATR3, WNT7A, SSC4D, KRT23, DPAGT1, TSKU, FAT1, ELN, CYB5D2, ERAP1, RPS13, CALD1, CTSF, HTRA3, LGI2, LOXL2, LACRT, HSD17B11, GAL3ST3, BTD, RPS19, STT3A, MTCH1, CYP27A1, ACIN1, CRYBB2, AGO4, RPS29, GFM1, LMNB2, ARGLU1, FH, SAA4, COX7A2, SYNM, QPCTL, FKBP8, SEMA3C, RBP3, SLC15A2, RAB10, RPL12, TM7SF2, SUB1, HYOU1, SEMA3B, GLCE, PLA2G2A, SYPL1, GDI2, TFPI2, BCAP29, FBLN5, SRPX2, DLD, DHX9, ARSK, MRPL2, BMP3, AIFM1, PCBP1, ECM2, AP2M1, GGH, CLCC1, ALG1, CBR4, ALDH7A1, TAF15, CD47, SLC25A4, ADAMTS18, RTN2, KRT6C, EWSR1, A2ML1, SPCS2, FABP4, ARMCX1, CPT1A, SLC1A4, ATAD1, RPL36, SEMA3A, RS1, NPM1, TMEM205, DDX21, DDX5, TGFB2, EMP3, DCD, MRPL48, IDH3A, C1QA, GRHPR, MRPL3, DECR1, S100A16, SPCS1, LTA4H, IDO1, CCT3, RPL5, LYPLA1, SERPINA5, UQCRFS1, KIAA1217, LCTL, PTCD3, SRRM1, HRG, MT-ATP6, RPS10, EPX, GLUD1, RPL10, CST3, TIMP2, RPL34, BLMH, LSM4, SSX2IP, DLST, CHRD, FCGRT, GPD2, RPL11, GSR, DMKN, APRT, P4HA1, NDUFB3, ADGRA3, MUCL1, CDC5L, GATM, SELENBP1, COL1A2, HYAL3, PSMA7, ALOX12B, B4GAT1, GPC4, IL34, RAB14, QSOX2, ASPH, RAB6B, AGPAT1, TMX2, LAG3, ALDH18A1, RTN3, HNRNPDL, TUBB, CRYGC, AFG3L2, CKB, RWDD2B, ADAM10, VDAC3, PRAF2, SLC25A24, FAM20A, CTNNB1, MRC2, RPL4, SERPINB6, MLH3, APOO, GSTM2, ARHGEF3, FLNA, MTRES1, SEC11A, FECH, DARS1, LPCAT3, SRSF3, CPAMD8, DKC1, HACD3, ITM2C, SF3A2, C16orf89, RUVBL1, SERBP1, GXYLT2, NDUFB10, DRG2, EEF1G, RARRES2, MECP2, NDUFS5, RPS3A, ACHE, GJA1, CHI3L1, DDRGK1, RALY, RAB5C, IL4I1, RAB11B, CELSR2, WNT5A, LMNB1, CNN3, ARVCF, ATP1A1, COL2A1, SNTB2, UGT3A2, OLFM3, BMP8A, ATP5PD, PRKCSH, SRSF2, MGST3, NRXN3, GREM2, HLA-A, PCYOX1, MRPL9, MYEF2, RPL3, MSN, EGLN3, HPSE2, SSB, CHST9, NID2, TMX4, PRB3, UQCRC2, CPA4, MYO5C, CRTAP, MFAP2, SCUBE1, GSTA4, ATP5IF1, ALDH1L2, DIPK1A, RPL7A, SLC25A13, TECR, EXTL2, CAPZB, FSCN1, NIPSNAP1, PIGT, VIM, ARG1, KIAA0319L, ABHD14A, SPRR3, HS2ST1, CPB2, NRM, PPM1L, YWHAH, CHPF, EPHX1, ROBO1, STOML3, SRP14, B3GALT6, XRCC5, ILF3, MAP1A, CFD, CRYGS, CRYAA, CTSL, DIPK1C, DLAT, CDC42, TIMM44, ST3GAL2, TNC, RNASE7, HEXA, CCN2, ALDOA, HADH, B3GLCT, MACROH2A1, BGN, H1-10, MAOB, NQO1, PLIN3, IGFBP5, LRFN2, CERS2, HK1, LANCL1, HHIPL2, LRRC17, RBMXL1, S100A11, ESYT2, GALNT17, GALNT18, CRLF1, FUNDC2, OAF, PLA2G3, AUH, LYZ, RBP1, LAMP2, MPC1, PC, NCLN, LRRC47, WNT11, C1QB, RPL38, SPON2, KERA, KIF2A, EVPL, C8G, CPQ, SLTM, AIFM3, PRH1, LNPEP, DDX17, TRAM1, NDUFA7, TM9SF4, AHNAK, HNRNPUL2, YWHAZ, DSC1, COL6A1, SNRPD1, ODR4, VIT, RHOG, PGRMC2, RPL8, CBR1, CAP1, NUCLEOLIN, RAB1A, CLINT1, ITGB4, KRT13, ECHS1, SLC2A3, COLGALT2, PDIA5, GPX3, AMBP, RPL27, BTC, MMP19, PDCD6IP, LTBP4, MFGE8, PSMD12, SCCPDH, ANO6, EIF4B, ATP5F1C, ACAD9, CTSK, ANXA2, RNASE4, CTTN, PMPCA, SCN2A, CCT4, CALML5, CRYBB1, PAPLN, LOXL3, RDH14, RAD50, LONP1, ATP2A2, APMAP, NYX, SEMA3F, SEC62, FLNB, ASS1, BMP1, B3GNT3, TCERG1, EPB41L3, CHCHD3, SBSN, DSTN, ACADM, OXCT1, SLC3A2, MOGS, ESD, MT-ND4, LTBP3, ABCB6, METTL9, SLC25A11, DSP, GOT1, JUP, MRPS18A, MRPS9, PPP2R1A, C1QTNF5, HRNR, ALG5, SERPINA3, GAL3ST4, F9, ATP5F1B, CCT5, COL8A2, GIMAP8, TMEM33, ABI3BP, HM13, HACD2, PCMT1, TGM1, MGP, RAB18, RTN4, RPS20, TXN, POFUT1, CALR, PLXDC2, CHST15, COL7A1, IDH3B, CD9, AKR7A2, SERPINF1, RBM39, PFKP, MTARC2, ACADVL, SERPINB3, PCSK9, EHD2, ACTR2, C17orf58, CNIH4, OPA3, APCS, B4GALT2, ANXA6, PLA1A, FAM180A, HAPLN4, ACSS3, LTF, ANGPTL4, RPL32, RPL19, DEK, SELENOF, VKORC1L1, C6, FBLL1, SCGB1D2, B3GALNT1, RPS24, CNP, SQOR, GPAA1, ITM2B, GASK1B, GLB1, RPL29, DTNA, PDGFB, RPL7, CELSR1, CYCS, TOR3A, MRPL24, ATP6V1A, ERLIN2, SCUBE2, SSBP1, SLC12A2, PSMD2, MYL9, MRPS14, ALDH2, COL12A1, ANXA5, GDF11, DUSP23, NDP, CTSA, MAGT1, ADAMTSL3, DYNC1H1, RNPS1, PXDNL, BCAM, GLB1L, DIPK2A, KRT33B, CIRBP, FAU, TMPO, G6PC3, PLGRKT, PLCD3, COL5A3, B3GNT9, RLBP1, B4GALT3, RPS14, C8B, MAL2, CCT6A, ZNF593OS, LRRC4B, TOR2A, SMC3, GNA13, SRRT, BSG, TGFBI, H3-7, CRYGD, MDH1, UFL1, U2SURP, CCDC47, KRT78, LAMA4, MT-ND2, GALC, MACF1, COX4I1, MRPL38, CTSZ, ETFA, PXYLP1, LRRC59, CAT, DCAKD, VEGFB, AMIGO2, PDHA1, PSMA1, CHST12, B3GNT4, PLOD1, TMEM167A, TTR, MTDH, DHRS7, FGF2, TMEM87A, PRPF6, SFRP5, TRA2B, HSD17B8, MAN1C1, PRPSAP2, CCAR2, HNRNPAB, NUDT16L1, DMBT1, TFRC, MYO1C, EHD1, CCN5, ISYNA1, ITGA3, IGFALS, HS6ST1, ERG28, ADAMTS4, S100A7, MYL6, LMAN2, FZD7, EGFR, APCDD1, SRSF9, HNRNPA0, ZMPSTE24, EIF3A, OAS3, MYH9, GPI, SUCLG1, TMED4, MRPS31, ATP5F1A, NTN1, RETREG3, KRT72, SEC13, PRADC1, CFAP20, ITIH5, LY96, PLG, EMILIN1, NAT14, SMC1A, SUCO, PPIC, HSD17B2, CRMP1, DAG1, PLP2, MYH6, GLT8D2, KRT2, CSNK1A1, RBM25, ACTR3, ST3GAL5, EGFL7, HAPLN2, AQP1, NDUFS7, PRKCB, NOP56, ADAMTS10, ABCD3, COL4A4, KRT35, EBP, B4GALT7, SIPA1L1, EMILIN3, PGM1, CHST7, SERPINA1, SRSF1, LFNG, INHBE, SERPINB1, SRPRB, PCBP2, PGRMC1, WFS1, DIPK1B, PKDCC, GBA1, PON2, SERPINA12, B3GALT5, CEP85L, KPRP, MDK, SYT9, HNRNPC, UTRN, IL7, TMEM70, RDH11, THSD4, CNN1, B3GAT3, APP, WLS, FSTL4, GALNT16, PLP1, BCKDHB, RAB24, GLUL, NLRP13, PRDX1, CDSN, NAGK, RPL27A, CNTNAP1, HNRNPH3, B3GNT8, CYTL1, LECT2, MEGF6, TSPAN15, COXFA4L2, OBSL1, RER1, IGFBP7, GNAI2, ZNF512, CLTC, CYBRD1, TNFSF12, CXCL13, PTPRN, CLEC18A, SSR1, CD151, SFRP1, SPCS3, APOOL, LGI3, TM6SF1, ARL1, LIPI, FIP1L1, CCDC137, HSPG2, KRT7, VWA1, HPX, CSRP1, SYT11, GLDC, ACSL3, CFAP251, CRTAC1, CCAR1, TOR4A, ELMOD2, RPL6, B3GAT1, ACOT9, SEPTIN7, MBOAT7, DDX23, S100A10, IVD, MTCH2, KARS1, LARGE2, CP, NDUFA2, FBLN7, AGK, VTI1B, DERL1, GLO1, RPS17, PDGFD, MYH14, TPM2, ERO1A, OLFML1, SMPD1, VARS1, GDAP1, THYN1, ACP5, TMCC3, TIMP1, SNRPA, SERPINB12, S100A8, SORBS2, TGM5, SART1, PCSK5, S100P, RPL18, NEDD4L, SOSTDC1, VKORC1, STOM, SERPINA4, CHST11, SIPA1L3, CNFN, FTL, PROK2, TPM1, S100A4, B4GALT4, KRT14, ASPM, KRT36, ZBTB21, FGFBP2, PDHB, GLA, CNTNAP3, NUP153, BCAP31, NMNAT1, PCOLCE, RPS6, DNAJA2, GHDC, PCOLCE2, RBMX, PRDX5, AGPAT3, CPXM2, HTRA1, NDUFV3, CAV1, SBSPON, RPL23, ALG9, SPTAN1, XRCC6, MDH2, MST1, ASPN, EPDR1, GAL3ST1, KIF5B, GPX1, NDUFB6, COL26A1, RABL3, HNRNPUL1, MT-ND5, FBF1, LAMB2, EIF4G1, PTPMT1, CAVIN1, PPP1CB, C9, SLC25A6, SDHC, IMMT, SUCLA2, MT-CO2, KRT85, SUPT16H, TRAP1, PCYOX1L, CAPN2, TMX1, TAGLN2, ATP6V0C, STT3B, ELAVL1, BMP8B, B4GALNT4, PMVK, GPX4, THEM6, RUSF1, HP1BP3, PPT1, ASAH1, LMNA, NIPSNAP2, C1QTNF4, MAN1A2, UGGT1, KRT20, APOA4, CHST10, GSTM3, YBX1, FGA, GPNMB, PHGDH, ENPP2, PRPF8, SEC22B, FAM162A, SEMA3G, COL18A1, C4B, MYH11, BMPER, LINGO3, CTSC, ARPC2, CRYBA1, PLTP, PYGB, CPA3, NHP2, ERP44, SEMA6C, GDF10, PGAM1, PDIA3, FAM169A, PERP, ITM2A, API5, SCARB2, ARL8B, EMC6, TUBA4A, SAMHD1, IMPA1, SEC61A1, PSMD3, TSPO, RPS18, FKTN, HNRNPR, ENTPD6, RPS7, PGK1, MFNG, NTN3, ANXA1, HSPA4, FBLN1, PSMA4, ME2, SULF1, LRFN1, SDHA, RPL15, AK3, CYP1B1, MRPL11, RPS25, HNRNPU, DAND5, WIF1, C1QC, ITGA6, RPS27, HADHB, CLEC19A, ME1, CPSF6, KRT6A, TFAM, IDUA, LIPG, YIF1B, RPS3, ATP2B1, RPN1, APOA2, KRT16, HSPD1, RBM8A, CLUL1, PAMR1, AP2A1, IGFBP3, MRPS33, TNPO1, PACSIN3, UXS1, LRIT1, CEP170B, REEP6, KRT82, PDIA4, ACTN1, NEU1, NDUFS3, PCSK6, PRXL2A, H1-5, EPB41L2, RFNG, RPL36AL, CYC1
Column: CM-82-98-s001.xlsx-Anterior_Capsule_ARC-DC_t-test-Genes; CM-82-98-s001.xlsx-Anterior_Capsule_ARC-PVC_t-test-Genes

Paper: PMC11904859 (part 1 of 2)
